Paper: PMC13730974
Source: Rummagene, which extracts columns of genes from supplementary tables. Genes are given as human symbols even where the study used another organism, and not in the table's order.

Column: DOM-28-11496-s001.docx-1-Protein
Genes (92): LTA, CCL13, SULT1A1, ADA, CSF1, FGF19, IL20, GDNF, ARTN, TNFSF12, IL6, CXCL8, IL12B, IL2, TNFRSF9, FGF5, CD5, MMP10, TGFA, CXCL10, TSLP, CD6, IL33, IL18R1, FLT3LG, TNF, IL2RB, IL18, SLAMF1, IL5, CDCP1, CST5, CCL4, CCL19, CCL28, IL10, FGF23, EIF4EBP1, NRTN, CCL8, CXCL1, LIFR, DNER, IL17C, CCL25, CXCL9, CD40, CD8A, IL15RA, CXCL11, TGFB1, STAMBP, IL24, OSM, CD274, CXCL6, IL17A, CCL3, MMP1, IL10RA, HGF, IL1A, TNFSF10, CASP8, FGF21, IL13, CD244, CCL11, IL22RA1, NGF, CXCL5, CCL23, AXIN1, CCL2, IL4, IL10RB, IFNG, IL7, TNFSF11, CCL7, CCL20, NTF3, S100A12, TNFSF14, CX3CL1, VEGFA, IL20RA, SIRT2, TNFRSF11B, LIF, PLAU, KITLG

Column: DOM-28-11496-s001.docx-2-Marker
Genes (5): IL10, TNF, FCGR3B, IL6, CD14
